Paper: PMC8564657
Source: Rummagene, which extracts columns of genes from supplementary tables. Genes are given as human symbols even where the study used another organism, and not in the table's order.

Column: MOL2-15-3164-s001.docx-1-Gene_Name
Caption: instructions. Detailed information on all antibodies used in this study is provided in Table **S1**  Fig. S1. The motility of HepG2 cells is associated with EMT. Fig. S2. The numerical simulation of parallel plate chamber. Fig. S3. FSS induces EMT in HCC cells. Fig. S4. Nuclear activation of YAP accelerates the EMT of HepG2 in vivo. Fig. S5. YAP modulates the expression of Rho GTPase in HepG2 cells. Fig. S6. The transcriptional function of YAP modulates cell motility. Fig. S7. FSS elevates the expression of YAP‐targeted migration genes. Table S1. Detailed information of antibodies. Table S2. PCR primers used for quantitative ChIP‐PCR in this study. Table S3. PCR primers used for quantitative RT‐PCR in this study. Table S4. Silencing YAP target sequence. Table S5. Gene lists involved in migration. Table S6. YAP positive target genes from HepG2 VS FSS‐HepG2. Table S7. YAP‐targeted genes involved in migration  Click here for additional data file
Genes (13): AMOTL2 ANKRD1 CCN1 CCN2 CDC42 FTO METTL14 METTL3 RAC1 RHOA SNAI1 SNAI2 WTAP

Column: MOL2-15-3164-s001.docx-2-Gene_Name
Genes (22): AJUBA AMOTL2 AREG CCN2 CDC42 EDN1 ETS1 F3 FTO GAPDH GTPBP4 HBEGF ITGB1 ITGB3 METTL14 METTL3 RAC1 RHOA SNAI1 SNAI2 WTAP YAP1

Column: MOL2-15-3164-s001.docx-4-Gene_Name
Genes (17): ADGRA2 ALX1 AMOTL1 ARID5B ARSB CORO1B EMP2 ID1 LAMA5 LRP5 LTB4R2 MEGF8 PAXIP1 PDXDC1 PHACTR4 PKN1 SDC4

Column: MOL2-15-3164-s001.docx-4-Gene_Name_1
Genes (18): DAB2IP PKN2 PLXND1 PRKX PTEN PTK2B ROBO1 SCARB1 SEMA3B SEMA3F SEMA4C SERPINE2 SRGAP2 SYNE2 TBX1 TGFBR1 TNFSF12 TWIST1

Column: MOL2-15-3164-s001.docx-4-Gene_Name_2
Genes (18): ADAM17 C5AR1 CCL20 CDK5 CEP120 CRK CXCL2 CXCL3 DIXDC1 ENG FHOD1 GLI3 HHEX LAMB1 MYH10 NHERF1 SNAI2 TIMP1

Column: MOL2-15-3164-s001.docx-4-Gene_Name_3
Genes (18): CXCL8 DDR2 EDN1 ETS1 F3 FER FERMT3 FGF2 FOXC2 GCNT2 HBEGF HMOX1 HSPA5 HSPB1 IL1A IL6 JUN TRIB1

Column: MOL2-15-3164-s001.docx-4-Gene_Name_4
Genes (18): EFNB2 LYN MAPK14 MDM2 MYADM NFE2L2 NOTCH1 PLAA PLK2 PTGS2 RPS6KB1 RTN4 SELENOK SERPINE1 SNAI1 SOD2 SPAG9 STX4

Column: MOL2-15-3164-s001.docx-4-Gene_Name_5
Genes (17): AJUBA AMOTL2 ECM1 EPHA2 FLCN GTPBP4 JAG1 KRT16 MCTP1 MSN NEXN PHLDA2 RND3 SYDE1 THBS1 VEGFA ZC3H12A

Column: MOL2-15-3164-s001.docx-5-Gene_Name
Genes (17): AJUBA AKAP12 AMOTL2 ANKRD1 ANKRD33B ASAP1 BMAL2 CRY1 CYP20A1 DDX21 DNTTIP2 EDN1 EIF5A2 ETS1 F3 FOSL1 TLCD3A

Column: MOL2-15-3164-s001.docx-5-Gene_Name_1
Genes (17): FST GADD45A GADD45B GNL2 GNL3 GPATCH4 GRPEL1 GTPBP4 HBEGF HSPA9 LARP4 LSG1 MRPL18 NAA25 NEDD4L NUP50 ODC1

Column: MOL2-15-3164-s001.docx-5-Gene_Name_2
Genes (17): ABHD10 ADAMTS6 ARSJ BASP1 BCAT1 C1QBP C4BPB CCDC137 CCN1 CCNA2 CDCA4 CENPF CEP57 CKAP2L COL12A1 DARS2 XTBD1

Column: MOL2-15-3164-s001.docx-5-Gene_Name_3
Genes (17): DIS3L DKK1 DPH5 EID2 ERLIN1 FJX1 GEMIN4 GINS1 GPN3 H3C2 HAUS4 KATNB1 KIF18B KNTC1 LIMA1 MCM3 MEST

Column: MOL2-15-3164-s001.docx-5-Gene_Name_4
Genes (17): METTL13 MRPL24 MTFP1 MYC NEURL1B NUF2 POC1A POLA2 POLH PSRC1 RALGPS2 RPUSD2 RTN4IP1 SEPTIN11 SERTAD4 SF3B3 SNAI2

Column: MOL2-15-3164-s001.docx-5-Gene_Name_5
Genes (15): TBC1D4 TDP1 TIMELESS TK1 TMEM106C TMEM200B TOP2A TRIM14 TRMT5 TROAP TSEN2 TUBB6 TUBG1 UBE2E2 ZWILCH

Column: MOL2-15-3164-s001.docx-6-Gene_Name
Genes (8): AJUBA AMOTL2 EDN1 ETS1 F3 GTPBP4 HBEGF SNAI2
